Paper: PMC8469272
Gene lists read by software from the paper's tables and supplementary files (Rummagene). Names were converted to human gene symbols, whatever the organism studied; row order is not kept.

Column: biosensors-11-00319.nxml--Biomarker_s
Genes (5): ELANE, ENO2, GFAP, S100B, VSNL1
